Gene lists read by software from the paper's tables and supplementary files (Rummagene). Names were converted to human gene symbols, whatever the organism studied; row order is not kept.

Genes (525): AFF1, AFF4, AHR, APOBEC3B, AR, ARID1A, ARID2, ARID3A, ARRB1, ASCL1, ASH2L, ASXL1, ATF1, ATF2, ATF3, ATF4, ATF7, BACC1, BACH1, BACH2, BARX2, BATF, BATF3, BCL3, BCL6, BCLAF1, BCOR, BHLHE40, BMI1, BRCA1, BRD1, BRD2, BRD3, BRD4, BRD7, BRD9, CBFB, CBX1, CBX3, CBX5, CBX8, CCNT2, CDK6, CDK7, CDK8, CDK9, CDX2, CEBPA, CEBPB, CEBPD, CEBPG, CHD2, CHD8, CLOCK, CNOT3, CREB1, CREB3, CREBBP, CREM, CTBP1, CTCF, CTCFL, CTRL, CUX1, DAXX, DCP1A, DDX20, DDX21, DEAF1, DEK, DIDO1, DLX1, DPF1, DPF2, DRAP1, E2F1, E2F4, E2F5, E2F6, E2F7, E2F8, EBF1, EBF3, EED, EGLN2, EGR1, EGR2, EGR3, ELF1, ELK1, ELL2, EMSY, EOMES, EP300, EP400, EPAS1, ERG, ESCO2, ESR1, ESRRA, ETS1, ETS2, ETV1, ETV4, ETV6, EWSR1, EZH2, FEZF1, FGFR1, FLI1, FOS, FOSL1, FOSL2, FOXA1, FOXA2, FOXH1, FOXJ2, FOXK1, FOXK2, FOXM1, FOXO3, FOXP1, FUS, FXR2, GABPA, GATA1, GATA2, GATA3, GATA4, GATA6, GATAD1, GATAD2B, GFI1, GLI2, GLIS1, GLIS2, GLIS3, GMEB2, GREB1, GRHL2, GRIP1, GTF2B, GTF2F1, GTF3C2, GTF3C5, H2AZ1, HBP1, HCFC1, HDAC1, HDAC2, HDAC3, HES1, HES2, HEXIM1, HEY1, HHEX, HIF1A, HINFP, HIRA, HLF, HMBOX1, HMG20B, HMGN3, HNF1A, HNF4A, HNF4G, HOXB13, HOXC9, HSF1, IKZF1, IKZF2, ING2, INTS11, INTS3, IRF1, IRF3, IRF4, IRF8, JARID2, JMJD1C, JMJD6, JUN, JUNB, JUND, KAT7, KDM1A, KDM2B, KDM3B, KDM4A, KDM4B, KDM4C, KDM5A, KDM5B, KDM6B, KLF1, KLF10, KLF11, KLF12, KLF15, KLF16, KLF4, KLF5, KLF8, KLF9, KMT2A, KMT2B, KMT2D, L3MBTL2, LARP7, LEF1, LEO1, LHX2, LIN9, LMO1, LMO2, LYL1, MAFF, MAFG, MAFK, MAML3, MAPK1, MAX, MAZ, MBD2, MBD3, MBTD1, MECP2, MED1, MED12, MEF2A, MEF2B, MEF2D, MEN1, MGA, MIER1, MLLT1, MTA2, MTA3, MXI1, MYB, MYBL2, MYC, MYCN, MYF5, MYH11, MYNN, MYOD1, MYOG, NANOG, NCAPG, NCAPG2, NCAPH2, NCOA1, NCOR1, NCOR2, NELFA, NELFE, NEUROD1, NFATC1, NFE2, NFE2L1, NFE2L2, NFIA, NFIC, NFIL3, NFKB1, NFRKB, NFYA, NFYB, NIPBL, NKRF, NKX2-1, NKX2-2, NKX3-1, NOTCH1, NPPA, NR1H2, NR1H3, NR2C2, NR2F1, NR2F2, NR2F6, NR3C1, NR5A2, NRF1, OGT, ORC2, OSR2, OTX2, PAF1, PATZ1, PAX5, PAX6, PBX1, PBX2, PBX3, PCGF1, PDX1, PHF8, PHOX2B, PIAS1, PITX3, PKNOX1, PML, POLR2A, POLR2B, POLR3A, POLR3D, POU2F1, POU2F2, POU5F1, PPARG, PRAME, PRDM1, PRDM10, PRDM11, PRDM14, PRDM6, PROX1, PTTG1, PWWP2A, RAD21, RAD51, RARA, RARG, RBBP5, RBP2, RBPJ, RCOR1, REL, RELA, REPIN1, REST, RFX1, RFX2, RFX5, RNF2, RUNX1, RUNX1T1, RUNX2, RUNX3, RXRA, RYBP, SCRT1, SCRT2, SET, SETD1A, SIN3A, SIX5, SKI, SMAD1, SMAD2, SMAD3, SMAD4, SMAD5, SMARCA1, SMARCA4, SMARCB1, SMARCC1, SMARCE1, SMC1A, SMC3, SOX10, SOX13, SOX2, SOX9, SP1, SP2, SP3, SP4, SP7, SPI1, SPIB, SRC, SREBF1, SREBF2, SRF, SS18, SSU72, STAG1, STAG2, STAT1, STAT2, STAT3, STAT4, STAT5A, SUMO1, SUMO2, SUPT5H, SUZ12, TAF1, TAF7, TAL1, TASOR, TBL1XR1, TBP, TBX21, TBX5, TBXT, TCF12, TCF4, TCF7, TCF7L1, TCF7L2, TEAD1, TEAD2, TEAD4, TET2, TFAP2A, TFAP2C, TFAP4, TFDP1, TGIF2, THAP1, THAP11, TLE3, TLX1, TOE1, TOP1, TP53, TP63, TP73, TRIM22, TRIM24, TRIM25, TRIM28, TRRAP, TSC22D4, TTF1, U2AF1, USF1, USF2, VDR, WDHD1, WDR5, WT1, WWTR1, XBP1, XCL1, XRN2, YAP1, YY1, ZBED1, ZBTB11, ZBTB14, ZBTB16, ZBTB17, ZBTB2, ZBTB26, ZBTB33, ZBTB35, ZBTB40, ZBTB42, ZBTB48, ZBTB6, ZBTB7A, ZBTB7B, ZBTB8A, ZEB1, ZEB2, ZFP2, ZFP64, ZFP69B, ZFX, ZKSCAN1, ZKSCAN5, ZKSCAN8, ZMIZ1, ZMYM3, ZMYND8, ZNF143, ZNF175, ZNF18, ZNF189, ZNF197, ZNF2, ZNF202, ZNF217, ZNF24, ZNF263, ZNF273, ZNF282, ZNF318, ZNF324, ZNF335, ZNF341, ZNF343, ZNF35, ZNF366, ZNF382, ZNF384, ZNF394, ZNF467, ZNF519, ZNF528, ZNF549, ZNF554, ZNF574, ZNF580, ZNF584, ZNF589, ZNF600, ZNF610, ZNF639, ZNF644, ZNF654, ZNF674, ZNF687, ZNF692, ZNF695, ZNF701, ZNF740, ZNF75A, ZNF76, ZNF766, ZNF770, ZNF778, ZNF783, ZNF83, ZSCAN2, ZSCAN20, ZSCAN22, ZSCAN29, ZXDB, ZXDC
Column: mmc4.xlsx-Sheet1-Unnamed_4
Caption: Supplementary data 4

Paper: PMC9233226
